Paper: PMC11802831
Source: Rummagene, which extracts columns of genes from supplementary tables. Genes are given as human symbols even where the study used another organism, and not in the table's order.

Column: 41598_2025_Article_88080.nxml-Table_2-Func; 41598_2025_Article_88080.nxml-Table_3-Func; 41598_2025_Article_88080.nxml-Table_7-Func; 41598_2025_Article_88080.nxml-Table_8-Func; 41598_2025_Article_88080.nxml-Table_19-Func; and 7 more
Genes (10): ATP5PF, F10, F11, F12, F2, F3, F5, F7, F8, F9
